Paper: PMC12609139
Gene lists read by software from the paper's tables and supplementary files (Rummagene). Names were converted to human gene symbols, whatever the organism studied; row order is not kept.

Column: molecules-30-04311.nxml-Table_2-Unnamed_2
Genes (5): KRT31, KRT34, KRT35, KRT36, KRT37
